Paper: PMC9707618
Source: Rummagene, which extracts columns of genes from supplementary tables. Genes are given as human symbols even where the study used another organism, and not in the table's order.

Column: cancer_v8i4e39012.nxml--Study_ID
Caption: The main characteristics of the included studies are presented in Tables 1 and **2**  Synthesis of the topics of the included studies (N=31)S1S2S3S4S5S6S7S8S9S10S11S12S13S14S15S16S17S18S19S20S21S22S23S24S25S26S27S28S29S30S31
Genes (19): FAU HTR1E PSMD1 RPS13 RPS15 RPS16 RPS17 RPS18 RPS19 RPS20 RPS21 RPS23 RPS24 RPS25 RPS26 RPS27 RPS28 RPS29 RPS5
